Paper: PMC10907834
Source: Rummagene, which extracts columns of genes from supplementary tables. Genes are given as human symbols even where the study used another organism, and not in the table's order.

Column: JCMM-28-e18151.nxml-TABLE_4-Gene
Genes (7): ATP6V1F, ATP6V1E1, ATP6V0D1, ATP6V0C, SLC17A7, ATP6V0B, SYT1
